Paper: PMC8140133 (part 1 of 3)
Source: Rummagene, which extracts columns of genes from supplementary tables. Genes are given as human symbols even where the study used another organism, and not in the table's order.

Column: 41467_2021_23327_MOESM8_ESM.xlsx-MNase_qPCR_primers-MNase-qPCR_primers
Caption: gRNA was assembled from two complementary oligonucleotides containing the “NGG” PAM sequence and distinct **4**  Supplementary Data 4
Genes (5): GAA, GNS, TOM1, TRMT1, WDR81

Column: 41467_2021_23327_MOESM8_ESM.xlsx-ChIP-qPCR_primers-CHD6_ChIP-qPCR_primers
Caption: gRNA was assembled from two complementary oligonucleotides containing the “NGG” PAM sequence and distinct **4**  Supplementary Data 4
Genes (14): BROX, CC2D2A, DNAAF1, GET4, IGF1R, KDM4C, LAMP1, NAPA, PDP1, PHC2, PKN2, SPPL3, TPP1, UVRAG

Column: 41467_2021_23327_MOESM9_ESM.xlsx-neural_crest_cell_mutant-Differentially_regulated_genes_iPS_derived_neural_crest_cells
Caption: kit (Illumina) via selection on poly(dT) beads. The resulting libraries were paired-end sequenced to >**5**  Supplementary Data 5
Genes (617): AADAC, ABCA8, ABI3BP, ACKR3, ACTBL2, ADAM12, ADAMTS1, ADAMTS15, ADAMTS16, ADAMTS5, ADGRB3, ADGRF5, ADGRG1, ADGRG4, ADM2, AHRR, AJM1, AK4, AK5, ALDH1L2, ALDOC, ALG10, ALX4, AMH, ANK3, ANO1, ANOS1, ANPEP, AOC3, AP1S3, APCDD1L, APLN, APLNR, APOL6, ARHGAP22, ARHGDIB, ARHGEF25, ARMCX1, ARSI, ASNS, ASS1, ATG9B, ATP10A, ATP2A3, ATP8B1, AXIN2, B3GALT1, B4GALNT3, BCL3, BDNF, BGN, BIRC7, BMP6, BNC1, BNIP3, BPI, BRINP2, BRSK2, BST2, BTG2, C11orf87, C12orf60, C18orf32, C1QTNF3, C1orf54, C21orf91, C2orf72, C5orf46, C6orf132, CACNA1H, CACNA2D2, CALB1, CAMK2A, CAPN6, CARD11, CAT, CCDC102B, CCDC160, CCL2, CD109, CD55, CDH1, CDH13, CDH4, CDH6, CDYL2, CELF2, CEMIP, CER1, CFAP91, CFH, CFI, CHAC1, CHM, CHRNA9, CILP, CILP2, CLK1, CLK4, CLMB, CLSTN2, CMKLR1, CNTN1, CNTN3, COL13A1, COL14A1, COL19A1, COL22A1, COL23A1, COL26A1, COL3A1, COL4A6, COL6A3, COMP, CPEB2, CPED1, CPT1A, CREB5, CREBRF, CRHBP, CRLF1, CRYAB, CRYZ, CSMD1, CSRP1, CSTF2, CTH, CTSF, CTSV, CTSZ, CXCL11, CYP1B1, CYP26A1, CYP39A1, CYRIA, DACT1, DCC, DCN, DDIT4L, DDX60L, DGAT2, DHRS3, DIO2, DIO3, DIRAS1, DIRAS2, DIRAS3, DKK1, DLK1, DNAJC12, DNAJC15, DNALI1, DPF3, DRC4, DRP2, DSC3, DSP, DTX3L, DUSP4, DUSP9, DYNLT3, E2F8, EBF2, EBF3, EEF1A2, EFEMP1, EFNA3, EGLN3, EHHADH, EID1, ELAVL2, ELN, EMILIN2, EMILIN3, ENO2, EOLA1, EOLA2, EPHB6, ERAP2, ERFE, ERG, ERP27, ERVH48-1, ESM1, EXOC8, EYA1, F13A1, F3, FABP4, FABP7, FAM162A, FAP, FBXL16, FGF14, FGFR3, FILIP1, FLRT3, FLT1, FNDC1, FNDC4, FOXO1, FREM1, FRMD5, FRRS1, FST, GABARAPL1, GABRA3, GASK1B, GATA2, GATA6, GBP1, GCNT4, GDF5, GDF6, GFPT2, GFRA1, GFRA2, GLI1, GMFB, GPC1, GPR37, GPR63, GPRC5A, GPRIN3, GREM1, GRIK2, GUCA1A, GUCY1A2, H1-0, H2AC6, H2AJ, H4C8, HDAC9, HES1, HES4, HEYL, HHIP, HLA-B, HOXA11, HOXB9, HYLS1, ICA1L, ICAM3, IFI16, IGBP1, IGFBP3, IGLON5, IGSF1, IGSF10, IGSF9, IL11, IL1RAPL1, IL2RB, IL32, IL33, INKA1, INKA2, INPP5D, INPP5F, IRF1, IRS2, ISLR, ISLR2, ITGB6, ITGB8, JPH2, JPH4, JUN, KANK4, KAT2B, KBTBD7, KBTBD8, KCNB1, KCNC4, KCNE4, KCNJ3, KCNJ6, KCNK1, KCNK2, KCNK3, KCNK5, KCNQ3, KCNQ5, KCNS1, KCTD12, KDR, KIAA0040, KIAA1755, KIF5A, KITLG, KLF5, KLHDC8A, KLK6, KRT18, KRT19, KRT6A, KRT79, KRTAP2-3, L1CAM, LAS1L, LAYN, LDHA, LEFTY2, LETMD1, LGR6, LIFR, LIN7C, LIPG, LMO2, LRFN5, LRRC66, LRRTM1, LSR, LTBP1, LUZP2, LXN, LYNX1, LYPD3, MAMDC2, MAN2A1, MAP3K5, MAPK4, MARCHF4, MAST1, MCRIP2, MCTS2, ME1, MEDAG, MEIS1, MEMO1, MEOX1, MGLL, MGMT, MGP, MMP19, MMP9, MORN4, MSX1, MSX2, MTHFD2L, MTMR8, MUC16, MYBL1, MYL7, MYO16, MYOCD, MYOM3, MYOZ1, NABP1, NAP1L5, NCAM2, NCKAP5, NDRG2, NFIB, NGF, NGFR, NMNAT2, NOG, NOX4, NPIPB11, NPTX1, NR2F2, NR4A3, NRG3, NRSN1, NRXN3, NSG1, NTN4, NTSR1, NUAK2, NUDT19, OCIAD2, OGDHL, OLFML2B, OXTR, P2RY14, PABPC4L, PAG1, PAMR1, PARP14, PARP9, PAX9, PBX4, PCDHA5, PCDHB5, PCDHB6, PCDHGB7, PCK2, PCSK1, PCSK1N, PCSK9, PCYT1B, PDCD1LG2, PDE1C, PDK1, PDLIM1, PDXP, PDZD2, PFKFB4, PGF, PHACTR3, PHKA1, PHYHIPL, PI4K2B, PID1, PIEZO2, PIPOX, PKD1L1, PKDCC, PKIB, PKP2, PLA2G4A, PLAT, PLAU, PLCH2, PLEK2, PLEKHA6, PLEKHG4B, PLEKHH2, PLN, PLOD2, PLPP4, PLPPR4, PLVAP, PLXNA4, PLXNC1, PNPO, PODXL, POLR2M, POSTN, POU3F1, PPARGC1A, PPFIA3, PPFIA4, PPP1R14C, PRAF2, PRDM1, PRG4, PRSS35, PRUNE2, PTGER4, PTGES, PTGIR, PTGIS, PTGR1, PTGS1, PTHLH, PYCR1, RAB33A, RAB3D, RAB5IF, RARB, RASAL2, RASL11B, RBP1, RCN3, RDH8, REN, RGS17, RHPN1, RIMS1, RIN1, RND1, RND2, RNF138, RORA, RRAGD, RTL1, RTL8B, S1PR5, SACK1H, SAMD11, SATB1, SCG2, SCG5, SEC14L2, SELENBP1, SELPLG, SEMA3C, SEMA3E, SEPTIN6, SERPINA5, SERPINE2, SFRP1, SFRP2, SGIP1, SH2D4A, SHC4, SHISA2, SHISA3, SHISA9, SLC13A3, SLC16A3, SLC16A7, SLC1A1, SLC22A3, SLC22A4, SLC24A3, SLC30A1, SLC37A2, SLC7A11, SLC7A5, SLC8A2, SLCO2B1, SLFN11, SLIT2, SLITRK1, SLITRK6, SMCO3, SMIM10L2A, SMIM10L2B, SNCG, SNTB1, SOCS1, SORL1, SPAG1, SPAG4, SPON2, SPP1, SPRY1, SREBF1, SRGN, STAC, STMN2, STRA6, STYXL2, SUCNR1, SUSD4, SYTL2, TACC2, TAMALIN, TBC1D25, TBC1D8, TBX1, TBX18, TBX2, TCIM, TEDC1, TENM1, TENM2, TFAP2B, TFEB, TFPI2, TGFBR3, TGM2, THBD, THBS2, THEM6, THEMIS2, TIE1, TIGD5, TIMP1, TIPARP, TMCO4, TMED5, TMED7, TMEM106A, TMEM108, TMEM121, TMEM132B, TMEM158, TMEM160, TMEM161B, TMEM168, TMEM35A, TMEM91, TNFAIP3, TNFSF15, TNN, TPGS1, TRHDE, TRIM4, TSHZ2, TSPAN2, TSPO, TUBA4A, TUBB4A, TYW3, UBE2D1, ULBP1, UNC5B, VAMP5, VCAN, VCPIP1, VGF, VIT, VLDLR, WDR13, WDR90, WNT7B, YY2, ZC3H10, ZC3H12A, ZC3H12B, ZC4H2, ZCCHC12, ZFP14, ZFP36L1, ZFP36L2, ZNF100, ZNF132, ZNF441, ZNF471, ZNF503, ZNF528, ZNF560, ZNF596, ZNF619, ZNF626, ZNF667, ZNF674, ZNF678, ZNF680, ZNF703, ZNF736, ZNF780A, ZNF837

Column: 41467_2021_23327_MOESM9_ESM.xlsx-neural_crest_cell_mutant-Unnamed_7
Caption: kit (Illumina) via selection on poly(dT) beads. The resulting libraries were paired-end sequenced to >**5**  Supplementary Data 5
Genes (615): AADAC, ABCA8, ABI3BP, ACKR3, ACTBL2, ADAM12, ADAMTS1, ADAMTS15, ADAMTS16, ADAMTS5, ADGRB3, ADGRF5, ADGRG1, ADGRG4, ADM2, AHRR, AJM1, AK4, AK5, ALDH1L2, ALDOC, ALG10, ALX4, AMH, ANK3, ANO1, ANOS1, ANPEP, AOC3, AP1S3, APCDD1L, APLN, APLNR, APOL6, ARHGAP22, ARHGDIB, ARHGEF25, ARMCX1, ARSI, ASNS, ASS1, ATG9B, ATP10A, ATP2A3, ATP8B1, AXIN2, B3GALT1, B4GALNT3, BCL3, BDNF, BGN, BIRC7, BMP6, BNC1, BNIP3, BPI, BRINP2, BRSK2, BST2, BTG2, C11orf87, C12orf60, C18orf32, C1QTNF3, C1orf54, C21orf91, C2orf72, C5orf46, C6orf132, CACNA1H, CACNA2D2, CALB1, CAMK2A, CAPN6, CARD11, CAT, CCDC102B, CCDC160, CCDC39, CCL2, CD109, CD55, CDH1, CDH13, CDH4, CDH6, CDYL2, CELF2, CEMIP, CER1, CFAP91, CFH, CFI, CHAC1, CHM, CHRNA9, CILP, CILP2, CLK1, CLK4, CLMB, CLSTN2, CMKLR1, CNTN1, CNTN3, COL13A1, COL14A1, COL19A1, COL22A1, COL23A1, COL26A1, COL3A1, COL4A6, COL6A3, COMP, CPEB2, CPED1, CPT1A, CREB5, CREBRF, CRHBP, CRLF1, CRYAB, CRYZ, CSMD1, CSRP1, CSTF2, CTH, CTSF, CTSV, CTSZ, CXCL11, CYP1B1, CYP26A1, CYP39A1, CYRIA, DACT1, DCC, DCN, DDIT4L, DDX60L, DGAT2, DHRS3, DIO2, DIO3, DIRAS1, DIRAS2, DIRAS3, DKK1, DLK1, DNAJC12, DNAJC15, DNALI1, DPF3, DRC4, DRP2, DSC3, DSP, DTX3L, DUSP4, DUSP9, DYNLT3, E2F8, EBF2, EBF3, EEF1A2, EFEMP1, EFNA3, EGLN3, EHHADH, EID1, ELAVL2, ELN, EMILIN2, EMILIN3, ENO2, EOLA1, EOLA2, EPHB6, ERAP2, ERFE, ERG, ERP27, ERVH48-1, ESM1, EXOC8, EYA1, F13A1, F3, FABP4, FABP7, FAM162A, FAP, FBXL16, FGF14, FGFR3, FILIP1, FLRT3, FLT1, FNDC1, FNDC4, FOXO1, FREM1, FRMD5, FRRS1, FST, GABARAPL1, GABRA3, GASK1B, GATA2, GATA6, GBP1, GCNT4, GDF5, GDF6, GFPT2, GFRA1, GFRA2, GLI1, GMFB, GPC1, GPR37, GPR63, GPRC5A, GPRIN3, GREM1, GRIK2, GUCA1A, GUCY1A2, H1-0, H2AC6, H2AJ, H4C8, HDAC9, HES1, HES4, HEYL, HHIP, HLA-B, HOXA11, HOXB9, HYLS1, ICA1L, ICAM3, IFI16, IGBP1, IGFBP3, IGLON5, IGSF1, IGSF10, IGSF9, IL11, IL1RAPL1, IL2RB, IL32, IL33, INKA1, INKA2, INPP5D, INPP5F, IRF1, IRS2, ISLR, ISLR2, ITGB6, ITGB8, JPH2, JPH4, JUN, KANK4, KAT2B, KBTBD7, KBTBD8, KCNB1, KCNC4, KCNE4, KCNJ3, KCNJ6, KCNK1, KCNK2, KCNK3, KCNK5, KCNQ3, KCNQ5, KCNS1, KCTD12, KDR, KIAA0040, KIAA1755, KIF5A, KITLG, KLF5, KLHDC8A, KLK6, KRT18, KRT19, KRT6A, KRT79, KRTAP2-3, L1CAM, LAS1L, LAYN, LDHA, LEFTY2, LETMD1, LGR6, LIFR, LIN7C, LIPG, LMO2, LRFN5, LRRC66, LRRTM1, LSR, LTBP1, LUZP2, LXN, LYNX1, LYPD3, MAMDC2, MAN2A1, MAP3K5, MAPK4, MARCHF4, MAST1, MCRIP2, MCTS2, ME1, MEDAG, MEIS1, MEMO1, MEOX1, MGLL, MGMT, MGP, MMP19, MMP9, MORN4, MSX1, MSX2, MTHFD2L, MTMR8, MUC16, MYBL1, MYL7, MYO16, MYOCD, MYOM3, MYOZ1, NABP1, NAP1L5, NCAM2, NCKAP5, NDRG2, NFIB, NGF, NGFR, NMNAT2, NOG, NOX4, NPIPB11, NR2F2, NR4A3, NRG3, NRSN1, NRXN3, NSG1, NTN4, NTSR1, NUAK2, NUDT19, OCIAD2, OGDHL, OLFML2B, OXTR, P2RY14, PABPC4L, PAG1, PAMR1, PARP14, PARP9, PAX9, PBX4, PCDHA5, PCDHB5, PCDHB6, PCDHGB7, PCK2, PCSK1, PCSK1N, PCSK9, PCYT1B, PDCD1LG2, PDE1C, PDK1, PDLIM1, PDXP, PDZD2, PFKFB4, PGF, PHACTR3, PHKA1, PHYHIPL, PI4K2B, PID1, PIEZO2, PIPOX, PKD1L1, PKDCC, PKIB, PKP2, PLA2G4A, PLAT, PLAU, PLCH2, PLEK2, PLEKHA6, PLEKHG4B, PLEKHH2, PLN, PLOD2, PLPP4, PLPPR4, PLVAP, PLXNA4, PLXNC1, PNPO, PODXL, POLR2M, POSTN, POU3F1, PPARGC1A, PPFIA3, PPFIA4, PPP1R14C, PRAF2, PRDM1, PRG4, PRSS35, PRUNE2, PTGER4, PTGES, PTGIR, PTGIS, PTGR1, PTGS1, PTHLH, PYCR1, RAB33A, RAB3D, RAB5IF, RARB, RASAL2, RASL11B, RBP1, RCN3, REN, RFLNA, RGS17, RHPN1, RIMS1, RIN1, RND1, RND2, RNF138, RORA, RRAGD, RTL1, RTL8B, S1PR5, SACK1H, SAMD11, SATB1, SCG2, SCG5, SEC14L2, SELENBP1, SELPLG, SEMA3C, SEMA3E, SERPINA5, SERPINE2, SFRP1, SFRP2, SGIP1, SH2D4A, SHC4, SHISA2, SHISA3, SHISA9, SLC13A3, SLC16A3, SLC16A7, SLC1A1, SLC22A3, SLC22A4, SLC24A3, SLC30A1, SLC37A2, SLC7A11, SLC7A5, SLC8A2, SLCO2B1, SLFN11, SLIT2, SLITRK1, SLITRK6, SMCO3, SMIM10L2A, SMIM10L2B, SNCG, SNTB1, SOCS1, SORL1, SPAG1, SPAG4, SPON2, SPP1, SPRY1, SREBF1, SRGN, STAC, STMN2, STRA6, SUCNR1, SUSD4, SYTL2, TACC2, TAMALIN, TBC1D25, TBC1D8, TBX1, TBX18, TBX2, TCIM, TEDC1, TENM1, TENM2, TFAP2B, TFEB, TFPI2, TGFBR3, TGM2, THBD, THBS2, THEM6, THEMIS2, TIE1, TIGD5, TIMP1, TIPARP, TMCO4, TMED5, TMED7, TMEM106A, TMEM108, TMEM121, TMEM132B, TMEM158, TMEM160, TMEM161B, TMEM168, TMEM35A, TMEM91, TNFAIP3, TNFSF15, TNN, TPGS1, TRHDE, TRIM4, TSHZ2, TSPAN2, TSPO, TUBA4A, TUBB4A, TYW3, UBE2D1, ULBP1, UNC5B, VAMP5, VCAN, VCPIP1, VGF, VIT, VLDLR, WDR13, WDR90, WNT7B, YY2, ZC3H10, ZC3H12A, ZC3H12B, ZC4H2, ZCCHC12, ZFP14, ZFP36L1, ZFP36L2, ZNF100, ZNF132, ZNF441, ZNF471, ZNF503, ZNF528, ZNF560, ZNF596, ZNF619, ZNF626, ZNF667, ZNF674, ZNF678, ZNF680, ZNF703, ZNF736, ZNF780A, ZNF837

Column: 41467_2021_23327_MOESM9_ESM.xlsx-neural_crest_cells_patient-Differentially_regulated_genes_iPS_derived_neural_crest_cells
Caption: kit (Illumina) via selection on poly(dT) beads. The resulting libraries were paired-end sequenced to >**5**  Supplementary Data 5
Genes (2323): AASS, ABCA12, ABCA3, ABCA7, ABCA9, ABCC4, ABCD4, ABCE1, ABCF2, ABCG1, ABCG2, ABHD5, ABHD8, ABI3BP, ABLIM3, ABTB3, ACBD7, ACE2, ACKR3, ACOT9, ACP5, ACP6, ACSF2, ACSL4, ACSS3, ACTBL2, ACTN2, ACTRT3, ACVRL1, ADA2, ADAM12, ADAM22, ADAMTS1, ADAMTS10, ADAMTS12, ADAMTS13, ADAMTS15, ADAMTS16, ADAMTS19, ADAMTS20, ADAMTS4, ADAMTS6, ADAMTS7, ADAMTSL3, ADAP1, ADCY4, ADCY8, ADGB, ADGRB3, ADGRD1, ADGRE5, ADGRF4, ADGRF5, ADGRG1, ADGRG4, ADGRL3, ADGRV1, ADH1A, ADI1, ADK, ADORA2A, ADORA2B, ADRA2A, ADRA2C, ADSS1, AEBP1, AEN, AFAP1L1, AFP, AGAP2, AGAP4, AGO4, AHCY, AHNAK, AHNAK2, AHSA1, AIF1L, AK4, AK5, AKAP11, AKNA, AKR1C1, AKR1C3, AKR7A3, ALDH1A1, ALDH1A2, ALDH1B1, ALDOA, ALDOC, ALG1, ALG3, ALK, ALKBH2, ALKBH8, ALOX5AP, ALPK1, ALX1, ALX3, ALX4, AMACR, AMOT, AMPH, ANGPT2, ANGPTL1, ANGPTL4, ANK1, ANK3, ANKDD1A, ANKRD28, ANKRD33, ANKRD6, ANO1, ANO8, ANPEP, ANXA10, ANXA9, AOC2, AP1G2, AP1S1, AP1S3, AP3D1, AP5S1, APCDD1L, APMAP, APOBEC3B, APOC1, APOL3, APPL2, AQP3, ARAP2, ARF6, ARFGEF3, ARG2, ARHGAP18, ARHGAP20, ARHGAP22, ARHGAP8, ARHGEF25, ARID3B, ARID4A, ARK2C, ARL17B, ARL4C, ARL8B, ARMC12, ARMC6, ARNT, ARR3, ARRB2, ARSB, ARSI, ARVCF, ASAP3, ASIC3, ASIC4, ASPHD1, ASPRV1, ATAD3A, ATAD3B, ATAD3C, ATG16L1, ATG9B, ATL1, ATL3, ATOH8, ATP10B, ATP13A2, ATP1A3, ATP1B2, ATP2A2, ATP2B3, ATP5MC1, ATP6AP2, ATP6V0D1, ATP6V1B1, ATP8A1, AXL, AZIN2, B3GALT1, B3GALT5, B3GAT2, B4GALNT4, BAG3, BAIAP2, BAMBI, BARHL1, BARX2, BCAP31, BCAS3, BCHE, BCL2, BDH2, BDKRB2, BEAN1, BEND6, BEST1, BEST3, BEX2, BGN, BHLHE40, BHLHE41, BIK, BIRC7, BMAL1, BMAL2, BMERB1, BMF, BMP1, BMP6, BRICD5, BRINP2, BRMS1, BRWD1, BSG, BST1, BTBD3, BTN2A2, BTN3A1, BTN3A3, BYSL, C11orf87, C12orf57, C14orf132, C1QL1, C1QL3, C1QTNF3, C1QTNF4, C1R, C1RL, C1orf53, C1orf54, C20orf202, C20orf96, C2CD2, C2orf68, C2orf80, C3AR1, C3orf52, C3orf80, C5, C5orf58, C9orf40, CA11, CA13, CA14, CAB39, CACNA1B, CACNA1C, CACNA1D, CACNA1G, CACNA1H, CACNA2D1, CACNA2D2, CACNA2D3, CAD, CADM4, CALB2, CALCRL, CALR, CAMK1D, CAMK1G, CAMK2A, CAMK2N1, CAMK2N2, CAPG, CAPN2, CAPN6, CAPS, CARD10, CARD11, CARF, CARNMT1, CASKIN1, CAST, CATSPER1, CAV1, CAVIN2, CAVIN3, CAVIN4, CBLB, CBLN2, CBR3, CBX2, CBX7, CCBE1, CCDC136, CCDC137, CCDC146, CCDC149, CCDC169, CCDC178, CCDC180, CCDC188, CCDC22, CCDC47, CCDC57, CCDC63, CCDC7, CCDC85A, CCDC86, CCHCR1, CCL2, CCL7, CCM2L, CCN4, CCNB1IP1, CCNB3, CCND1, CCNG2, CCR1, CCR10, CCT6A, CD109, CD151, CD200, CD320, CD37, CD44, CD59, CD74, CD82, CDC42EP3, CDC42EP5, CDCP1, CDH11, CDH13, CDH20, CDH24, CDH3, CDH7, CDHR1, CDK17, CDK18, CDK6, CDKL5, CDKN1B, CDKN1C, CDKN2A, CDKN2C, CDON, CDRT4, CEACAM1, CEACAM21, CECR2, CELF2, CEMIP, CEP15, CEP55, CEP70, CER1, CES3, CFAP157, CFAP45, CFLAR, CGREF1, CHAD, CHGB, CHODL, CHPT1, CHRD, CHRNB4, CHST11, CHST7, CHST9, CILP, CIMIP2B, CISD1, CLCA2, CLCN1, CLCN6, CLCNKB, CLDN14, CLDN15, CLDN18, CLDN4, CLEC14A, CLEC1A, CLEC2D, CLHC1, CLMB, CLMN, CLPB, CLPTM1, CLSTN2, CLSTN3, CLU, CLUH, CMBL, CNIH3, CNPY1, CNTN4, CNTN6, CNTRL, COA7, COL13A1, COL14A1, COL15A1, COL16A1, COL17A1, COL1A1, COL1A2, COL23A1, COL24A1, COL25A1, COL26A1, COL28A1, COL2A1, COL5A3, COL6A1, COL6A2, COL7A1, COL8A2, COL9A1, COL9A2, COL9A3, COLEC12, COLGALT1, COLQ, COQ2, CORIN, CORO2A, CORO2B, CORO6, CPA4, CPAMD8, CPEB2, CPED1, CPM, CPN2, CPS1, CRABP1, CRABP2, CRACD, CRACDL, CRB2, CRCP, CREB3L1, CREG2, CRELD2, CRH, CRHBP, CRLF1, CRYBG1, CRYM, CSAD, CSF1R, CSF3R, CSMD2, CSMD3, CSPG5, CSRNP1, CSRNP3, CST1, CST3, CT55, CT83, CTNND2, CTSA, CTSB, CTSH, CTSK, CTU2, CUL9, CXCL14, CXCL2, CXCR4, CYB561, CYB561D2, CYB5A, CYCS, CYP11A1, CYP26A1, CYP2R1, CYP2S1, CYP39A1, CYSLTR1, CYYR1, D2HGDH, DACT3, DAG1, DAPK2, DARS1, DBH, DBP, DCAF13, DCAF4, DCBLD1, DCBLD2, DCC, DCHS1, DCLK2, DCN, DCUN1D2, DCX, DDIT4, DDX18, DDX21, DDX49, DDX60L, DEF6, DENND6B, DERL3, DGAT1, DGAT2, DGKG, DHDH, DHRS3, DHX37, DIAPH3, DIO3, DIRAS2, DIXDC1, DKK1, DLGAP1, DLL1, DLX1, DMGDH, DMPK, DMRTA1, DNAH1, DNAH17, DNAH5, DNAI3, DNAI7, DNAJC12, DNAJC3, DNASE1, DNASE1L1, DNER, DNHD1, DNM3, DNMBP, DNMT3A, DOCK2, DOK5, DOK6, DOP1B, DPEP1, DPF3, DPH2, DPP4, DPP9, DPPA4, DRC12, DRGX, DSC2, DSCAM, DSG2, DTNA, DTX1, DTX3L, DUOX1, DUSP10, DUSP15, DUSP23, DUSP4, DUSP5, DUSP6, DYNLT3, DYRK3, EBF2, EBF3, EBI3, EBNA1BP2, ECI1, EDA2R, EDEM2, EDEM3, EDN3, EDNRB, EFCAB12, EFCC1, EFHD2, EFNA1, EFNA2, EFNA3, EFNA4, EFNB2, EFNB3, EFS, EGF, EGFL6, EGFR, EGR2, EHD1, EIF2S1, EIF3B, EIF5A, EIF5AL1, EIF5B, EIF6, ELAPOR2, ELAVL2, ELF4, ELFN2, ELN, EMC1, EMCN, EMILIN2, EMP3, EN2, ENO1, ENO3, ENOX1, ENPP1, ENTPD1, ENTPD3, ENTPD6, ENTPD8, ENTREP2, EOMES, EPB41, EPB41L4A, EPCAM, EPCIP, EPHA6, EPHB3, EPHB6, EPHX2, EPYC, ERAP1, ERAP2, ERBB3, EREG, ERFE, ERG, ERMAP, ERO1A, ERV3-1, ESPNL, ESRRB, ETV1, ETV4, EVA1C, EXPH5, EYA1, EYA4, F13A1, F2RL1, FABP3, FABP5, FADS2, FAM110B, FAM110D, FAM117A, FAM120A, FAM13C, FAM167A, FAM174C, FAM181B, FAM193B, FAM227A, FAM228A, FAM229A, FAM241A, FAM3A, FAM86B1, FAM86B2, FAM89A, FAM90A1, FAS, FAT3, FAT4, FAXDC2, FBLN2, FBLN7, FBN3, FBXO15, FDPS, FER1L5, FERMT1, FERRY3, FGD4, FGD5, FGF5, FGF7, FGFBP3, FGFR4, FHOD1, FIGNL2, FILIP1, FJX1, FLI1, FLNA, FLNC, FLRT1, FMN2, FMO1, FMO3, FMOD, FNDC5, FNDC9, FOLH1, FOSB, FOSL1, FOXL2, FOXL2NB, FOXP2, FOXQ1, FRAS1, FRAT1, FREM1, FREM2, FRMD5, FRMD6, FRMD7, FRMPD4, FRRS1, FRRS1L, FRS3, FRZB, FSBP, FSIP2, FST, FSTL5, FTSJ1, FUT8, FXYD2, FXYD5, FZD2, FZD4, FZD6, G6PD, GABRA3, GABRA5, GABRB3, GABRR1, GAD1, GAL, GAL3ST3, GALNT14, GALNT15, GALNT17, GALNT2, GALNT3, GALNT6, GALNT7, GALT, GAPDH, GAR1, GAREM2, GARNL3, GAS1, GAS2, GAS6, GAS7, GASK1B, GATA2, GATA4, GBA1, GBE1, GBGT1, GBP1, GBX2, GCA, GCHFR, GCLM, GCNT1, GCNT2, GDA, GDF5, GDPD2, GDPD3, GEM, GFRA1, GFRA2, GFY, GIPR, GLB1L, GLDC, GLIS3, GMFG, GNAI1, GNAO1, GNAT2, GNB5, GNG7, GNG8, GNGT2, GNL2, GNPTAB, GOLGA8R, GPAT3, GPATCH4, GPC1, GPC2, GPC3, GPD1L, GPR137C, GPR162, GPR39, GPR4, GPR63, GPR68, GPRIN1, GPRIN2, GRAMD1C, GREB1, GRIA1, GRIA3, GRID1, GRIN2A, GRIP1, GRK3, GRM4, GRM6, GRP, GRPEL1, GRPR, GRTP1, GRWD1, GSDMB, GSDMD, GSTM4, GSTM5, GTF2IRD1, GTF3A, GTPBP4, GUCA1B, GUCY1A1, GUCY1B1, GULP1, GVQW3, GXYLT2, H1-0, H1-10, H2AC6, H2BC4, HAAO, HAS1, HAS2, HAS3, HAUS4, HBE1, HCCS, HDAC5, HDAC9, HDHD3, HEATR3, HEPH, HERC3, HES2, HES6, HGF, HGS, HIP1, HIP1R, HIVEP2, HIVEP3, HK2, HLA-A, HLA-C, HM13, HMCN1, HMGA1, HMGCR, HMGCS1, HMGN5, HOMER2, HOPX, HOXA10, HOXA11, HOXB3, HOXB4, HOXB5, HOXB6, HOXB7, HOXB8, HOXC6, HOXC8, HOXC9, HOXD8, HPRT1, HRAS, HRC, HRH1, HS6ST2, HSD11B1L, HSD17B7, HSPA12A, HSPA12B, HSPA2, HSPA8, HSPH1, HTR1D, HTR2A, HTR2B, HTR3B, HUNK, HUS1, HVCN1, HYAL1, HYPK, ICOSLG, ID2, IDH3A, IDH3G, IDNK, IFFO2, IFI27, IFI44, IFI44L, IFITM10, IFNLR1, IFRD2, IFT140, IFT27, IFTAP, IGDCC3, IGF1, IGF1R, IGF2, IGFBPL1, IGLON5, IGSF22, IGSF3, IGSF9, IGSF9B, IKZF2, IL11, IL11RA, IL15RA, IL17RD, IL18BP, IL1A, IL21R, IL27RA, IL31RA, IL32, IL33, IL6, IL6R, ILDR2, IMP4, IMPDH1, INA, INAVA, ING4, INHBB, INHBE, INKA1, INKA2, INPP5F, INSRR, IQCN, IQGAP2, IQSEC2, IRAK2, IRAK3, IRF1, IRS1, IRX3, ISLR, ISYNA1, ITGA2, ITGA2B, ITGA3, ITGA6, ITGA8, ITGA9, ITGB6, ITGB8, ITIH5, ITK, ITM2A, ITPA, ITPR3, ITPRIP, JADE1, JADE2, JAK2, JMJD7-PLA2G4B, JPH4, JUN, KANSL1, KATNAL2, KAZALD1, KBTBD13, KBTBD8, KCNA4, KCNAB2, KCNAB3, KCNB2, KCNC4, KCNE2, KCNE4, KCNIP1, KCNJ12, KCNJ16, KCNJ4, KCNK3, KCNK5, KCNMA1, KCNMB4, KCNN1, KCNN4, KCNQ2, KCNQ5, KCNT2, KCNU1, KCP, KDM4C, KDM6B, KDM7A, KDR, KIAA1549L, KIAA1614, KIAA1958, KIF27, KIF3B, KISS1, KLF10, KLF15, KLF4, KLF5, KLHDC7A, KLHL14, KLHL17, KLHL21, KLHL24, KLHL31, KLHL35, KLHL4, KMT5C, KPNA3, KPNA4, KRABD2, KREMEN1, KRT15, KRT19, KRT34, KRT6A, KRT79, KRTAP2-3, KSR2, L1CAM, L3MBTL1, L3MBTL2, LACC1, LAMA1, LAMA2, LAMC3, LAMP1, LAMP2, LAMP5, LAP3, LASP1NB, LCTL, LDB2, LDHA, LEF1, LETM1, LETMD1, LGALS1, LGALS3BP, LGI4, LGR6, LHX6, LHX8, LIAT1, LIF, LIFR, LIMCH1, LIMS1, LIN28B, LIN52, LIN7C, LIPH, LIX1, LMNA, LMTK3, LMX1B, LNP1, LOC400499, LONRF2, LOXL4, LPAR1, LPAR2, LPAR3, LPAR4, LPAR5, LPL, LRFN5, LRG1, LRGUK, LRP1B, LRP6, LRPAP1, LRRC15, LRRC17, LRRC3B, LRRC4B, LRRC4C, LRRC58, LRRC59, LRRC70, LRRC75B, LRRFIP1, LRRK1, LRRN2, LRRN4, LRRN4CL, LRRTM1, LSAMP, LTB4R, LTBP4, LTV1, LUM, LYAR, LYPD1, LYPD3, LYPD6, LYPD6B, LYSMD2, LZTS1, MACIR, MACROD1, MAFB, MAGEB17, MAGEC3, MAGEF1, MAGI1, MAK16, MAMDC4, MAMLD1, MAN2B2, MAP10, MAP2K3, MAP2K6, MAP3K1, MAP3K21, MAP4K4, MAP6, MAP7D3, MAPK10, MAPK15, MAPK8IP2, MAPRE1, MARK1, MASP1, MATCAP1, MATCAP2, MBP, MBTD1, MCTP2, MCUB, MDFI, MDGA1, MDGA2, MDK, MDM2, MECOM, MEF2C, MEGF6, MEOX1, MEOX2, MERTK, MET, METTL1, MEX3A, MFAP4, MFSD1, MFSD2A, MFSD6, MGAT3, MGAT4C, MGP, MICALL2, MID2, MINDY1, MINDY2, MLEC, MLKL, MLPH, MLXIPL, MMGT1, MMP1, MMP10, MMP13, MMP15, MMP24, MMP25, MMRN1, MMRN2, MOCOS, MORC4, MORN3, MORN4, MOSPD1, MPHOSPH6, MPP4, MPPED2, MPZL2, MR1, MRPL15, MRPL24, MRPS35, MRTO4, MSANTD3, MSI2, MST1, MSTN, MSX1, MT1E, MT1F, MT1X, MT2A, MTARC1, MTCL1, MTDH, MTHFR, MTLN, MTM1, MTNAP1, MTUS1, MUC12, MUC19, MVK, MVP, MXRA8, MYBBP1A, MYC, MYEOV, MYH7B, MYL10, MYL3, MYL7, MYLIP, MYLK2, MYO10, MYO15B, MYO16, MYO3A, MYO5A, MYO7A, MYOG, MYOM3, MYOZ3, MZT1, N4BP2L1, NAA10, NAA15, NAAA, NAALAD2, NAIP, NAP1L5, NAPB, NAT2, NBN, NBPF3, NCALD, NCAM2, NCAN, NCDN, NCEH1, NCLN, NCOR2, NDNF, NDRG1, NDRG2, NDST4, NDUFAF4, NECTIN3, NEFH, NEGR1, NEIL2, NELL1, NELL2, NF2, NFATC2, NFATC4, NFIB, NFIC, NFIX, NFKBIB, NFXL1, NGEF, NGFR, NHERF2, NHLRC4, NIFK, NINL, NIP7, NIPAL4, NIPSNAP3B, NKAIN4, NKD2, NKX3-1, NLN, NLRC5, NLRP2, NME4, NMI, NMNAT2, NNAT, NOC2L, NOCT, NOL4L, NOL6, NOMO3, NOP14, NOP16, NOP2, NOPCHAP1, NOSTRIN, NOVA1, NOVA2, NPAS2, NPAS3, NPFFR1, NPIPA5, NPIPB15, NPIPB6, NPPB, NPR1, NPTX1, NPTX2, NPTXR, NPW, NPY1R, NR1D1, NR1H3, NR2C2AP, NR2F2, NR6A1, NRCAM, NRG1, NRIP3, NRP1, NRTN, NRXN1, NSF, NSG1, NSMAF, NT5DC3, NT5E, NTF3, NTF4, NTN4, NTRK1, NTRK2, NTS, NTSR1, NUDC, NUDT15, NUPR1, NUPR2, NUS1, NUTM2D, NWD2, NXPH3, NYNRIN, OBSCN, ODAD4, ODAM, ODAPH, ODC1, OGFRL1, OGT, OLFM1, OLFM2, OLFM3, OLFML3, OLIG2, OPLAH, OSBPL10, OSBPL3, OSMR, OSR2, OTUD6B, OXER1, OXR1, P2RY14, P2RY4, P4HA3, PABPC4, PAFAH2, PAIP2, PAIP2B, PAK1IP1, PALD1, PAMR1, PAPPA2, PAQR6, PARP12, PARP4, PARP9, PAWR, PAX3, PAX8, PAX9, PBX1, PBX4, PCCA, PCDH12, PCDH15, PCDH17, PCDH18, PCDH8, PCDH9, PCDHA1, PCDHA10, PCDHA11, PCDHA2, PCDHA6, PCDHA7, PCDHA8, PCDHAC2, PCDHB11, PCDHB12, PCDHB13, PCDHB15, PCDHGA10, PCDHGA11, PCDHGA3, PCDHGA4, PCDHGA6, PCDHGA7, PCDHGA9, PCDHGB4, PCDHGC3, PCDHGC5, PCMTD1, PCSK1, PCSK1N, PCSK4, PCSK5, PCSK6, PCSK9, PCYT1B, PDCD1LG2, PDE10A, PDE1A, PDE4B, PDE4DIP, PDE5A, PDE6B, PDE9A, PDIA3, PDZD2, PDZD4, PDZD8, PDZRN4, PEAK3, PEBP4, PEG3, PELI1, PELI2, PERP, PES1, PEX6, PFKFB1, PGAM1, PGAM5, PGBD5, PGF, PGM2, PHACTR2, PHACTR3, PHC1, PHETA2, PHEX, PHF21A, PHF21B, PHLDA1, PHYHIPL, PI16, PI4K2B, PIGT, PIK3CB, PINLYP, PITPNM2, PITPNM3, PITX2, PIWIL4, PKDCC, PKDREJ, PKM, PLA2G10, PLA2G3, PLA2G4A, PLAC8, PLAU, PLAUR, PLCD1, PLCD3, PLCD4, PLCG2, PLCH2, PLEC, PLEK2, PLEKHA4, PLEKHA5, PLEKHF2, PLEKHH2, PLEKHH3, PLIN4, PLK2, PLN, PLOD3, PLP2, PLPP4, PLPP7, PLPPR3, PLSCR4, PLVAP, PLXDC2, PLXNA3, PLXNA4, PLXNB3, PLXNC1, PMEL, PMEPA1, PNMA3, PNMA8A, PNO1, PNP, PNPLA3, PNPO, PNRC2, PODN, PODXL, POFUT1, POLB, POLE4, POLR1F, POLR1G, POLR2L, POLR3G, POMZP3, PON2, POPDC3, POU2F2, POU2F3, POU3F1, POU3F2, POU6F1, PPFIA4, PPFIBP1, PPFIBP2, PPID, PPM1E, PPP1R14C, PPP1R1B, PPP1R1C, PPP1R3F, PPP2R2C, PPP3CA, PPRC1, PPTC7, PRDM6, PRDX4, PREX1, PREX2, PRG4, PRICKLE2, PRKCA, PRKD2, PRMT2IP, PRND, PROCA1, PROCR, PROM1, PROM2, PROX1, PRPH2, PRR18, PRR29, PRR36, PRR5L, PRRC1, PRRG3, PRRT2, PRRT4, PRRX2, PRSS22, PRSS23, PRSS27, PRUNE1, PRX, PSD2, PSMD12, PSMD2, PSME3, PTCHD4, PTDSS1, PTGER2, PTGER4, PTGIS, PTH1R, PTHLH, PTP4A3, PTPN1, PTPN13, PTPN14, PTPN22, PTPN5, PTPRE, PTPRK, PTPRN, PTPRZ1, PURG, PUS1, PUS7, PVR, PVRIG, PWP2, PXN, PYCR3, PYROXD2, QPCT, QSOX1, QTRT2, RAB11FIP5, RAB21, RAB27B, RAB33A, RAB38, RAB3C, RAB3D, RAB3IL1, RABEPK, RABGGTA, RABL2A, RAD23B, RADIL, RALYL, RAMP2, RANBP3L, RAP1GAP2, RAP2B, RAPGEF5, RAPGEFL1, RARG, RARRES2, RASAL2, RASD2, RASEF, RASGRF1, RASGRP2, RASIP1, RASL11B, RASL12, RASSF9, RBFOX1, RBM11, RBM5, RBP4, RBP5, RCBTB2, RCN3, RCOR2, RCSD1, RDH16, RDH8, RECK, RELB, REM1, REM2, REN, RERG, RET, RFTN2, RFX4, RFX5, RGL4, RGMB, RGS1, RGS17, RGS2, RGS20, RGS5, RGS7BP, RHBDF2, RHOJ, RHPN1, RIGI, RIMS3, RIN1, RIOK2, RIPK4, RNASEL, RNASET2, RND2, RNF112, RNF128, RNF167, RNF175, RNF182, RNF19B, RNF212B, RNF43, RNF44, RO60, ROBO2, ROR1, ROR2, RP2, RPAIN, RPF2, RPL9, RPP25, RPP40, RPS6KL1, RPUSD1, RRAD, RRBP1, RRP1, RRP12, RRP15, RRP9, RRS1, RSPH14, RSPO2, RSPO3, RTL1, RTL3, RTN4RL1, RUNX1, RUNX2, RWDD2B, S100A10, S100A16, S100A2, S100A3, S100A6, S100B, S1PR5, SACK1G, SACK1H, SACS, SALL1, SALL4, SAMD11, SAMD3, SAMHD1, SARDH, SATB1, SBK1, SCAMP2, SCAMP5, SCARF1, SCD, SCFD2, SCG2, SCG5, SCN11A, SCN1A, SCN1B, SCN2A, SCN3B, SCN4A, SCN7A, SCNN1D, SCRN2, SCUBE1, SCUBE2, SCUBE3, SCYL3, SDAD1, SDC4, SDF2L1, SEC11C, SEC16B, SEC31A, SEC31B, SELENBP1, SELENOP, SELENOV, SELL, SELPLG, SEMA3B, SEMA3F, SEMA4G, SEMA6A, SEMA6B, SEMA6C, SEMA6D, SEMA7A, SERINC2, SERINC5, SERPINB1, SERPINB7, SERPINB9, SERPING1, SERTAD4, SERTM1, SESN3, SEZ6, SEZ6L, SEZ6L2, SFRP1, SFRP2, SGK2, SGMS1, SGMS2, SH2B2, SH2B3, SH3BGRL2, SH3GL3, SH3RF1, SH3RF2, SH3TC1, SH3TC2, SHB, SHC4, SHCBP1, SHF, SHISA3, SHISA6, SHISA9, SHOX2, SHROOM3, SHTN1, SIAH3, SIGLEC15, SIRAL2, SIRPB1, SIX2, SKAP2, SKP2, SLC10A3, SLC12A2, SLC12A7, SLC12A8, SLC16A4, SLC16A5, SLC16A9, SLC17A7, SLC17A8, SLC18A2, SLC18B1, SLC20A1, SLC22A4, SLC25A27, SLC25A32, SLC25A43, SLC25A47, SLC25A51, SLC27A3, SLC27A4, SLC28A3, SLC29A1, SLC29A2, SLC29A4, SLC2A11, SLC2A12, SLC2A13, SLC2A14, SLC2A4, SLC30A1, SLC30A8, SLC35A2, SLC35C1, SLC35E2B, SLC35E4, SLC35F1, SLC35F2, SLC40A1, SLC41A2, SLC43A2, SLC44A5, SLC49A4, SLC51B, SLC6A15, SLC6A16, SLC6A17, SLC6A2, SLC6A6, SLC6A8, SLC7A3, SLC9A1, SLC9A7, SLCO1A2, SLCO3A1, SLCO4C1, SLFN11, SLFN13, SLIT2, SLITRK4, SLITRK5, SMAD9, SMAGP, SMIM1, SMIM10L2A, SMIM10L2B, SMIM15, SMIM24, SMIM34, SMOC1, SMPD3, SMPDL3A, SMS, SMTNL1, SNCA, SNCB, SNCG, SOAT1, SOCS2, SORBS1, SORBS2, SORCS1, SORCS2, SORCS3, SOST, SOSTDC1, SOX12, SOX17, SOX2, SOX3, SOX6, SOX8, SP100, SP110, SP140, SP6, SPACA6, SPAG1, SPATA16, SPEF2, SPHK1, SPINT1, SPOCD1, SPOCK1, SPOCK3, SPR, SPRY1, SPRYD3, SRD5A3, SREBF1, SRFBP1, SRM, SRPRB, SRPX, SRRM3, SRSF10, SSBP2, SSC4D, SSC5D, ST3GAL4, ST6GAL1, ST6GAL2, ST6GALNAC3, ST8SIA3, STAC, STAC2, STAG3, STAMBPL1, STAP2, STARD8, STAT5A, STC1, STEAP1, STEAP3, STEAP4, STK32B, STKLD1, STS, STX1A, SULT1A1, SULT1A2, SULT1C2, SULT1C4, SUSD5, SVBP, SVEP1, SVIL, SWT1, SYCE1L, SYCP2, SYCP2L, SYN1, SYNDIG1, SYNDIG1L, SYNGR1, SYNPO, SYP, SYPL1, SYT11, SYT13, SYTL5, TAC1, TAC3, TACC2, TACSTD2, TAF1B, TAGLN2, TAL1, TAMALIN, TAS2R31, TASOR2, TBC1D10C, TBC1D8B, TBX15, TBX2, TBX22, TCAF2, TCAP, TCF19, TCF24, TCIM, TCTA, TDO2, TEKT2, TEKT3, TENM1, TESC, TESK2, TESMIN, TEX261, TFAP2B, TFB2M, TFE3, TG, TGFBI, TGFBR2, TGIF2, THBS2, THBS4, THEMIS, THSD1, THSD7A, TIE1, TIFA, TIMM10, TIMM21, TIMP1, TIMP2, TIMP3, TJP2, TLCD3A, TLE2, TLL2, TLR6, TM7SF2, TM9SF4, TMA16, TMCC3, TMCO4, TMED7, TMEFF1, TMEM100, TMEM114, TMEM119, TMEM131L, TMEM132B, TMEM132D, TMEM150C, TMEM151A, TMEM151B, TMEM156, TMEM158, TMEM169, TMEM17, TMEM178B, TMEM185B, TMEM200A, TMEM204, TMEM225B, TMEM234, TMEM255A, TMEM255B, TMEM26, TMEM266, TMEM33, TMEM40, TMEM44, TMEM62, TMEM63A, TMEM63C, TMEM72, TMEM74B, TMEM92, TMOD2, TMPRSS2, TMSB15A, TMT1A, TMX1, TNFAIP2, TNFAIP3, TNFRSF10D, TNFRSF11B, TNFRSF1B, TNFRSF21, TNFRSF9, TNFSF18, TNFSF9, TNN, TNNT1, TNS2, TOR1AIP1, TOR4A, TOX, TOX2, TOX3, TPBG, TPD52, TPD52L1, TPH1, TPPP, TRABD2A, TREM1, TRIB1, TRIB3, TRIL, TRIM14, TRIM2, TRIM22, TRIM55, TRIM66, TRIM71, TRIML2, TRMT61A, TRMT9B, TRO, TRPA1, TSC22D3, TSHZ2, TSPAN13, TSPAN18, TSPAN2, TSPAN33, TSPAN5, TSPAN7, TSPO, TSPYL5, TSR1, TTBK2, TTC21A, TTC23, TTC23L, TTC27, TTC28, TTC29, TTLL3, TUB, TUBA1C, TUNAR, TUSC1, TUT4, TWF1, TWIST2, TXK, UAP1L1, UBAP1L, UBASH3B, UBE2A, UBE2L6, UBE3C, UBL4B, UBTD1, UBXN8, UCMA, UCN2, UCP2, UCP3, UGDH, UGT2B7, UGT3A2, UHMK1, UHRF2, UNC119, UNC13D, UNC5A, UNC5B, UNC5CL, UPB1, UQCC5, URB1, USH1C, USP36, USP49, UTP15, UTP25, UTP3, UTP4, UXT, VANGL1, VANGL2, VASH1, VASH2, VAT1L, VAV2, VAX2, VCPIP1, VDR, VEGFD, VEPH1, VGF, VIP, VKORC1, VKORC1L1, VMO1, VPS18, VPS37D, VPS39, VPS4B, VSTM4, WBP1, WDR27, WDR3, WDR31, WDR43, WDR44, WDR86, WDR90, WFDC3, WFIKKN1, WNK4, WNT2B, WNT5B, WNT7B, WNT9A, WSB1, WSCD2, WWC1, WWC3, XDH, XG, XKR4, XPNPEP2, XYLT1, YBX2, YJEFN3, YPEL1, YPEL3, YPEL4, ZBTB20, ZBTB38, ZBTB46, ZBTB8B, ZC3H6, ZC3HAV1, ZDHHC12, ZDHHC2, ZDHHC9, ZFHX4, ZFP14, ZFP3, ZFP42, ZFR2, ZFYVE28, ZKSCAN7, ZKSCAN8, ZMAT3, ZMPSTE24, ZMYM2, ZNF132, ZNF133, ZNF135, ZNF169, ZNF214, ZNF219, ZNF221, ZNF232, ZNF233, ZNF235, ZNF250, ZNF257, ZNF302, ZNF320, ZNF322, ZNF334, ZNF354C, ZNF365, ZNF385A, ZNF385C, ZNF385D, ZNF391, ZNF395, ZNF397, ZNF415, ZNF419, ZNF454, ZNF467, ZNF469, ZNF471, ZNF474, ZNF48, ZNF483, ZNF497, ZNF517, ZNF528, ZNF540, ZNF554, ZNF560, ZNF572, ZNF577, ZNF578, ZNF594, ZNF605, ZNF607, ZNF610, ZNF619, ZNF627, ZNF662, ZNF667, ZNF681, ZNF711, ZNF713, ZNF717, ZNF726, ZNF737, ZNF740, ZNF774, ZNF792, ZNF804A, ZNF821, ZNF83, ZNF846, ZNF852, ZNF860, ZNF879, ZNF880, ZP3, ZSCAN12, ZSCAN16, ZSCAN2, ZSCAN23, ZSCAN30, ZSWIM4, ZSWIM6, ZYG11A
